Paper: PMC9554554
Source: Rummagene, which extracts columns of genes from supplementary tables. Genes are given as human symbols even where the study used another organism, and not in the table's order.

Column: Table_1.docx-0-Genes
Caption: differences were calculated with 2-ΔΔCt. The primers used in the study are listed in **Table S1**  Click here for additional data file
Genes (12): ALKBH5, HNRNPA2B1, HNRNPC, IGF2BP2, METTL14, METTL16, RBM15, RBM15B, VIRMA, WTAP, YTHDF1, ZC3H13

Column: Table_3.docx-0-Unnamed_0
Caption: downregulation of METTL14 and IGF2BP2/3 in SCC-9 cells (|log2FC|≥1.0 and p < 0.05) ( **Table S3**)  Click here for additional data file
Genes (21): ALKBH3, ALKBH5, FTO, HNRNPA2B1, HNRNPC, IGF2BP1, IGF2BP2, IGF2BP3, METTL14, METTL16, METTL3, RBM15, RBM15B, VIRMA, WTAP, YTHDC1, YTHDC2, YTHDF1, YTHDF2, YTHDF3, ZC3H13

Column: fonc-12-939449.nxml--DOK
Caption: genes with differential m6A peaks in DOK cells or SCC-9 cells were summarized in **Table 3**  The first 10 differentially expressed genes with differential m6A peaks in DOK cells or SCC-9 cells compared with HOEC cellsHyper-downWFDC21PSNNGAL3ST2PBXIP1PARS2RHOVCBX6ZNF696B3GNT9MYPOPFAR2MAGED1RUBCNLSMIM22FUT2VIL1MACC1TSTD1CYP3A5PTPRH
Genes (19): ANKRD37, ARHGEF10, CPM, CXCL1, CXCL8, DDIT4, ENG, FERMT2, FN1, GNB4, HMGCS1, HMGCS2, IGFBP7, LOX, SALL4, SLC7A11, TNFAIP3, TNFSF15, ZBED2

Column: fonc-12-939449.nxml--Unnamed_2
Genes (18): ACKR3, ANGPTL4, BIRC3, CALB2, CD177, CPM, ENG, FSTL1, IDI1, NELL2, PDZD2, PSCA, SHISAL1, SLC38A2, SMC1B, TM4SF1, TNFSF15, WNT5A

Column: fonc-12-939449.nxml--Unnamed_4
Genes (19): ARHGEF26, B3GNT3, BICDL2, CDHR1, CYP3A5, DIPK1A, EDN1, EPHB3, GPX2, IFITM10, KRT20, MECOM, MUC13, P2RY1, PLEKHG6, RGMB, SNN, UTS2, VIL1

Column: fonc-12-939449.nxml--Unnamed_6
Genes (19): B3GNT9, CBX6, CYP3A5, FAR2, FUT2, GAL3ST2, MACC1, MAGED1, MYPOP, PARS2, PBXIP1, PTPRH, RHOV, RUBCNL, SMIM22, SNN, TSTD1, VIL1, ZNF696
